Paper: PMC12048016
Gene lists read by software from the paper's tables and supplementary files (Rummagene). Names were converted to human gene symbols, whatever the organism studied; row order is not kept.

Column: v1.xml-Table_1-Formulation_trials
Genes (7): ATP5PF F2 F3 F5 F7 F8 F9
